Source: Rummagene, which extracts columns of genes from supplementary tables. Genes are given as human symbols even where the study used another organism, and not in the table's order.

Genes (77): ITGB3BP, MMP9, GPNMB, DSTN, TNFRSF11A, MAPK13, GM2A, DNASE2B, CTSK, ITGB3, MMP14, PPARG, MAPK14, SMAD2, MREG, EMP1, MMP7, EPHB4, SUCNR1, FGF23, CHI3L1, BGLAP, APOC1, PHEX, AFAP1L1, SOST, NRIP3, RUNX2, CAPG, TNFSF11, DMP1, HAMP, SDC2, PLPP3, A2M, CRABP2, CCL22, BHLHE41, DCSTAMP, MSR1, CHIT1, APOE, HYOU1, PDPN, COXFA4L3, ACP5, GAL, SPP1, ATP6V0D2, SPARC, SMAD5, TREM2, SMAD1, FABP3, FABP4, MEPE, TIMP3, PSD3, ALPL, CA2, IBSP, COL1A1, GPC4, TGM2, SMAD4, LPL, SMAD3, EFNB2, SCD, MAPK12, SP7, MAPK11, NCAPH, ADAMDEC1, SOSTDC1, FCMR, UCHL1
Column: pone.0067649.s009.docx-0-Gene_symbol
Caption: **Table S2**  Gene expression of monoosteophils using Affymetrix Human Genome Array. Freshly isolated monocytes vs monocytes treated with LL-37 for 6 days were analyzed using the Affymetrix gene chip analysis. Genes with a fold change >100 plus those associated with osteoblast, osteocyte and osteoclast were reported.(DOCX)  Click here for additional data file

Genes (30): OAZ1, MAPK10, CREB3, TFRC, BMP2, PRKACB, ATF2, PGK1, ACVR1, RELA, BMPR1A, TAB2, PRKAR1A, MAPK13, MAPK12, MAPK9, ACTB, CACNA2D4, SMAD6, PRKAR1B, SMAD7, SMAD5, SMAD1, HMBS, TAB1, MAP3K7, RPLP0, ACVR2B, CREB3L4, MAPK11
Column: pone.0067649.s008.docx-0-Target_genes
Caption: **Table S1**  Gene expression of monoosteophils using a Human BMP Pathway Array. Genes (59) in the BMP array were analyzed for fold change in freshly isolated monocytes vs monocytes treated with LL-37 for 6 days.(DOCX)  Click here for additional data file

Genes (29): FOS, NFKB2, RELB, CACNA2D3, CREBBP, EP300, GATA1, PRKACG, SMAD4, B2M, BMPR2, MAPK14, CAMK4, GATA3, ATF4, JUN, CREB1, REL, NFKB1, PRKAR2B, CACNB1, MAPK8, CACNB3, CACNA1F, BMP4, GATA2, PRKACA, CACNB4, CACNA1D
Column: pone.0067649.s008.docx-0-Target_genes_1

Paper: PMC3701041
